Paper: PMC12341083 (part 2 of 2)
Gene lists read by software from the paper's tables and supplementary files (Rummagene). Names were converted to human gene symbols, whatever the organism studied; row order is not kept.

Column: 12014_2025_9548_MOESM1_ESM.xlsx-Supply_Table_7-Unnamed_1
Genes (321): AARS1, ACAT2, ACO2, ACP2, ACTB, ACTR2, ACTR3, ADGRE5, ADGRG6, ADISSP, ADSS2, AHCY, ALDH16A1, AMBP, ANG, ANGPTL4, APEX1, APRT, ARF4, ARG1, ARHGAP1, ARHGDIB, ARPC2, ARPC3, ARRB1, ATIC, ATP6V1B2, B4GALNT1, B4GALNT4, BAX, BIN2, BLVRA, BPI, BRWD3, BTD, C1QBP, C1QL3, C1RL, CAB39, CACYBP, CAP1, CAPN1, CAPN2, CAPZA2, CAPZB, CBX3, CCK, CCT4, CCT5, CCT6A, CCT7, CD33, CD46, CD9, CDC37, CDV3, CFL1, CHAD, CKM, CLTA, CLTC, CMPK1, CNPY2, CNPY3, COL11A2, COL2A1, COLEC11, COPB2, CORO1B, CORO1C, CORO7, CPD, CRELD2, CRHBP, CRKL, CRLF3, CS, CSTA, CTSA, CYBB, CYP2E1, DARS1, DDT, DDX17, DEFA3, DEK, DNASE2, DNM2, DNMT1, DNPEP, DPEP2, DPP10, DTD1, ECH1, EEF1B2, EEF2, EFNA1, EHD1, EIF2S1, EIF6, ELANE, ENO2, ERH, ETFB, F10, FAM20B, FASN, FES, FKBP2, FOLR1, FSTL4, FZD7, GABARAPL2, GASK1A, GBE1, GCLC, GLRX, GLRX3, GLUD1, GNAI2, GPM6A, GPR158, GPX1, GYG1, H1-10, H1-3, H1-4, H1-5, H3C15, HAGH, HAPLN3, HBA1, HBB, HDHD2, HEBP2, HFE, HLA-DRA, HLA-DRB1, HMBS, HNRNPF, HNRNPH1, HNRNPH2, HNRNPK, HNRNPL, HNRNPR, HNRNPUL2, ILF2, ISG15, KAT6B, KIF24, KITLG, LAMTOR2, LGI1, LMNA, LOC102724971, LRRC59, LRRFIP1, LYN, MAN2B1, MAP2K1, MAPDA, MAPK14, MASP2, MATN2, MFAP2, MGAT3, MPI, MSN, MT1HL1, MTHFD1, MTPN, MVP, MXRA5, MYH10, MYH8, MYL6, MYRF, NANS, NAPRT, NCF2, NCSTN, NDRG4, NEBL, NHERF1, NHLRC3, NIT2, NME2, NONO, NPY, NUDT3, OGFR, OLFM4, OSTF1, OTUB1, OXSR1, PA2G4, PABPN1, PADI2, PAICS, PCBP1, PDGFRA, PDXK, PFAS, PFKM, PGM1, PGM2, PHPT1, PIP4K2A, PLBD1, PLPBP, PNP, PPA1, PPP1CA, PPP2R1A, PPP3CB, PRAP1, PRDX6, PRKAR2A, PRL, PRPS1, PRTN3, PSMB10, PSMB3, PSMC1, PSMC3, PSMD13, PSMD2, PSMD5, PSME1, PSME2, PTBP1, PTGES3, PTN, PYCARD, PYGL, RAB10, RAB14, RAB2A, RAB5A, RAP1B, RBMX, RECK, RELT, RHOG, RNASE3, RNASE4, RPIA, RPL10A, RPL12, RPL18, RPL29, RPL4, RPL7, RPL7A, RPLP0, RPS12, RPS15A, RPS20, RPS21, RPS25, RPS3, RPS8, RPS9, S100A11, S100A4, S100A6, S100A8, SARS1, SBSN, SEMA3F, SEMA6B, SEPTIN11, SEPTIN2, SERPINB1, SFPQ, SIGLEC1, SKP1, SMPDL3B, SNRPD2, SPARC, STC1, STIP1, STOM, SUB1, SULT1A1, SYNCRIP, TAF15, TAGLN2, TCP1, TECTA, TES, TGM2, TKFC, TMEM126A, TMEM132E, TMPO, TNFRSF1A, TPI1, TPM3, TPP2, TPT1, TSN, TTN, TUBA4A, TXNL1, TXNRD1, UBA1, UBE2D2, UBE2K, UBE2V2, UGGT1, UNC5B, USP5, VPS35, VWA1, WDR11, WIPF1, XPNPEP1, XRCC6, YBX1, ZNF718

Column: 12014_2025_9548_MOESM1_ESM.xlsx-Supply_Table11-13-Supply_Table_11_A_total_of_499_207up_292_down_proteins_were_classified_as_putatively_cell-type-specific_enriched_in_BM_Ctrl_1376_DEPs
Genes (498): ABHD14A, ACO2, ACTR3, ADA2, ADAM22, ADAM28, ADAMTS1, ADAMTS8, ADAMTSL4, ADGRB2, ADGRG6, AJAP1, AKR1A1, ALAD, ALDH9A1, ALDOC, AMPH, ANG, ANGPTL4, ANP32B, ANTXR1, ANXA1, ANXA3, AP1B1, AP2A1, APEH, APLP1, APOE, APOL1, ARF5, ARHGDIA, ARHGDIB, ARPC1B, ARPC2, ASAH1, ATG3, ATP1B1, ATP1B2, ATP6AP2, ATP6V1A, AZU1, B4GALNT4, B4GAT1, BAX, BCAN, BDNF, BIN2, BLVRA, BNC2, BSG, C11orf87, C16orf89, C1QA, C1QC, C1QL3, C1QTNF1, C2, C4BPB, C7, CA10, CA4, CACHD1, CACNA2D1, CACNA2D2, CADM1, CALB1, CALB2, CALM1, CAMK2B, CAMK2D, CAP1, CAPG, CAPN2, CAPZA1, CAPZB, CBLN2, CBLN4, CCDC157, CCIN, CCL14, CCT8, CD14, CD163, CD209, CD276, CD300A, CD320, CD84, CD99L2, CDA, CDC42, CDH12, CDH13, CDH20, CDH4, CDH6, CDH8, CDV3, CETP, CGREF1, CHGA, CHGB, CHL1, CKB, CLIC1, CLSTN2, CNDP1, CNPY3, CNR1, CNTFR, CNTN1, CNTN2, CNTN3, CNTN4, CNTN6, CNTNAP2, CNTNAP5, COCH, COL12A1, COL15A1, COL1A2, COL21A1, COL23A1, COL26A1, COL6A1, COLEC12, CORO1A, CORO1B, COTL1, CPB2, CPE, CPLX2, CPPED1, CPVL, CRIP1, CRLF3, CRTAC1, CRYGD, CRYM, CTSB, CTSC, CX3CL1, CXCL16, CYBB, CYSTM1, DCN, DDT, DNER, DPEP2, DPP6, DPT, EBI3, EDN3, EFEMP1, EFNA3, EFNB2, EFNB3, EGFR, EHD1, EIF4A1, ELOB, ENO1, ENO2, ENO3, ENPP2, ENPP6, EPB41, EPDR1, EPHA4, EPHA6, EPHB1, ERBB4, ESAM, EXTL2, F5, FAIM2, FAM174A, FAM3C, FASN, FAT1, FBLN1, FBLN5, FCGBP, FCGR3A, FERMT3, FGFR1, FGFR3, FLNB, FRMPD1, FRRS1L, FSTL1, FSTL4, FSTL5, FUCA1, G6PD, GCNT1, GDA, GFRA2, GGH, GLUD1, GNB2, GOLIM4, GOT1, GPC1, GPC4, GPLD1, GPR158, GPR37, GPR37L1, GPX1, GRIA4, GRINA, HAPLN2, HAPLN3, HBB, HCLS1, HEG1, HINT1, HLA-DRA, HLA-DRB1, HMBS, HMGB2, HNRNPH2, HPR, HS6ST1, HS6ST3, HSPB1, HYAL1, IDH2, IDS, IFNAR2, IGF2, IGFBP7, IGLL1, IGLON5, IL16, IL1R2, ISG15, ITGAM, ITGB2, ITGBL1, ITIH2, ITIH5, ITM2B, JAM3, KHSRP, KIAA1549L, KIF24, KLK6, KLKB1, KNG1, L1CAM, LAMA2, LAMA5, LAMB1, LAMP2, LAMP5, LAYN, LCP1, LDLR, LFNG, LGMN, LILRB1, LMNA, LMNB1, LMNB2, LOX, LRP1, LRP11, LRRC4B, LRRFIP1, LRTM2, LSR, LTBP4, LTF, LY6H, LYN, LYNX1, LYPD6B, LYZ, MAG, MAN2A1, MAN2B1, MANBA, MAP1LC3B2, MAPT, MARCO, MAT2A, MDGA1, MDGA2, MDK, MEPE, MFAP2, MFAP4, MINPP1, MNDA, MOG, MRC1, MST1, MYO10, MYRF, NAGA, NAGK, NCAN, NCF2, NDST1, NEBL, NEDD8, NEGR1, NELL1, NELL2, NENF, NETO1, NETO2, NEU1, NFASC, NME1, NOTCH3, NPC2, NPTN, NPTX1, NPTX2, NPTXR, NRGN, NRXN3, NTM, NTNG1, NUDT5, NXPH1, NXPH4, OGN, OLFM1, OMD, PABPC1, PAK6, PALM, PAM, PAMR1, PAPPA2, PCDH1, PCDHAC2, PCDHGA12, PCDHGC5, PCSK1, PCSK2, PDGFB, PDGFRA, PDXP, PDYN, PEAR1, PENK, PFKL, PFN1, PFN2, PGAM1, PGD, PGLS, PGM2, PHPT1, PILRA, PIP4K2A, PLAUR, PLBD1, PLBD2, PLEKHA7, PLOD1, PLXDC1, PLXDC2, PLXNA1, PNP, PODXL, PON1, PON3, PPIA, PPP3CB, PRDX6, PRNP, PRPS1, PRRT2, PRRT3, PSMA5, PSMB8, PTGDS, PTN, PTPN6, PTPRF, PTPRS, PTX3, PVALB, PYCARD, PYGL, PYGM, QDPR, RAC2, RAP1B, RELN, RELT, RGMA, RGMB, RHOG, RNASE2, RNASE3, RNPEP, RP2, RPS28, RTN4RL2, S100A11, S100A12, S100A4, S100A9, SAMHD1, SCG2, SCG5, SCN3B, SDCBP, SDF4, SELL, SEMA3G, SEMA4A, SEMA5A, SEMA7A, SERPINB9, SERPINE2, SERPINI1, SEZ6L, SEZ6L2, SFPQ, SIGLEC1, SIGLEC9, SIRPA, SIRPB1, SLC39A12, SLITRK4, SNCA, SOD2, SOD3, SORCS1, SORCS2, SORCS3, SORL1, SPARC, SPARCL1, SPINK6, SPINT1, SPINT2, SPOCK2, SPON1, SRI, SSH2, ST8SIA3, STC1, SUB1, SUGT1, SYT1, TAC1, TAGLN2, TAGLN3, TALDO1, TBCA, TENM1, TGM2, THBS2, THY1, TIMP2, TIMP4, TKT, TLN1, TMEM126A, TMEM132A, TNC, TNFRSF1B, TNFSF13B, TPM2, TPM3, TPM4, TPP1, TSHZ2, TUBA4A, TWF2, UBA1, UBE2N, UBE2V2, UCHL1, ULBP2, UNC5D, USP5, VAMP2, VASP, VAT1, VGF, VSTM2A, VWC2, WAS, YWHAB, YWHAG, ZNF382, ZNF573, ZYX

Column: 12014_2025_9548_MOESM1_ESM.xlsx-Supply_Table11-13-Supply_Table12_A_total_of_490_221up_269down_were_classified_as_putatively_cell-type-specific_enriched_in_in_BM_Ctrl_1295_DEPs
Genes (489): ABHD14A, ACO2, ACTR3, ADA2, ADAM15, ADAM22, ADAM23, ADAM28, ADAMTS1, ADAMTS8, ADAMTSL4, ADGRB2, ADM, AHSG, AJAP1, AKR1A1, ALAD, ALDH9A1, ALDOC, AMPH, ANG, ANP32B, ANPEP, ANXA1, ANXA3, AP2A1, APEH, APLP1, APOC2, APOE, APOL1, APOO, ARF5, ARG1, ARHGDIA, ARHGDIB, ARPC1B, ARPC2, ASAH1, ATG3, ATP1B1, ATP1B2, ATP6AP2, ATP6V1A, AZGP1, AZU1, B4GALNT1, B4GAT1, BASP1, BAX, BCAN, BDNF, BID, BSG, C11orf87, C16orf89, C1QA, C1QB, C1QC, C1QL3, C1QTNF1, C2, C4BPB, C7, CA10, CA4, CACHD1, CACNA2D1, CACNA2D2, CADM1, CALB1, CALB2, CAMK2D, CAP1, CAPN2, CAPNS1, CAPZA1, CAPZB, CBLN2, CBLN4, CCDC157, CCIN, CCK, CCT8, CD14, CD163, CD200, CD209, CD276, CD300A, CD58, CD84, CD9, CD93, CD99L2, CDA, CDC42, CDH12, CDH13, CDH20, CDH5, CDH9, CDV3, CEMIP, CETP, CFH, CFI, CGREF1, CHGA, CHGB, CHI3L1, CHL1, CKB, CLIC1, CLSTN2, CNDP1, CNTFR, CNTN1, CNTN2, CNTN3, CNTN4, CNTN6, CNTNAP2, COCH, COL15A1, COL21A1, COL23A1, COL26A1, COL4A3, COL6A1, COLEC12, CORO1A, CORO1B, COTL1, CPB2, CPE, CPLX2, CPPED1, CPVL, CRELD1, CRELD2, CRIP1, CRTAC1, CRYM, CSTA, CTSB, CTSC, CTSL, CYBB, DCN, DDT, DDX55, DPEP2, DPP10, DPP6, DPT, DSG2, DSP, EBI3, EDN3, EFEMP1, EFNA3, EGFR, EHD1, EIF4A1, ELOB, ENO1, ENO3, ENPP2, ENPP6, EPDR1, EPHA4, EPHA5, EPHA6, EPHB1, EPHB2, ERBB4, EXTL2, F5, FAIM2, FAM174A, FAM3C, FASN, FAT1, FBLN5, FBLN7, FCGBP, FCGR2A, FCGR3A, FERMT3, FGFR1, FGFR3, FLNB, FMNL1, FRMPD1, FRZB, FSTL1, FSTL4, FSTL5, FUCA1, FZD7, G6PD, GCNT1, GFRA2, GGH, GLDN, GLUD1, GOLIM4, GOT1, GPC1, GPC4, GPLD1, GPNMB, GPR158, GPR37, GPR37L1, GPX1, GRIA4, GRINA, HAPLN2, HBG2, HCLS1, HINT1, HLA-DRB1, HMGB2, HNRNPH2, HP, HPR, HS6ST1, HS6ST3, HSPB1, HYAL1, ICAM2, IDH2, IDS, IFNAR2, IGFBP7, IGLL1, IGLON5, IL16, IL1R2, IL6ST, ISG15, ITGAM, ITGB2, ITGBL1, ITIH2, ITIH5, JAM3, KHSRP, KIAA1549L, KIF24, KIT, KITLG, KLK6, KLKB1, KNG1, L1CAM, LAMA2, LAMB1, LAMP5, LAYN, LCP1, LDLR, LFNG, LGMN, LILRB1, LMNA, LMNB1, LMNB2, LOX, LRP1, LRRC4B, LRRC8A, LRRFIP1, LRTM2, LTBP4, LTF, LY6H, LYN, LYNX1, LYPD6B, LYZ, MAG, MAN1C1, MAN2A1, MAN2B1, MANBA, MAP1LC3B2, MARCO, MAT2A, MDGA2, MDK, MEPE, MFAP4, MINPP1, MRC1, MST1, MVP, MXRA5, MYO10, MYRF, NAGA, NAGK, NCAN, NDRG4, NEDD8, NEGR1, NELL1, NELL2, NENF, NETO1, NETO2, NOTCH3, NPC2, NPTN, NPTX1, NPTX2, NPTXR, NPY, NRGN, NRXN3, NTM, NTNG1, NUDT3, NUDT5, NXPH1, NXPH4, OGN, OLFM2, OLFM4, OMD, PABPC1, PAK6, PAM, PAMR1, PAPPA2, PCDH1, PCDHAC2, PCDHGA12, PCDHGC3, PCDHGC5, PCMT1, PCSK1, PDGFB, PDGFRA, PDXP, PDYN, PEAR1, PFKL, PFN1, PFN2, PGAM1, PGD, PGLS, PHPT1, PILRA, PLAUR, PLBD1, PLBD2, PLEKHA7, PLOD1, PLXDC2, PLXNA1, PLXNB1, PNOC, PNP, PODXL, PON1, PON3, PPIA, PRNP, PRRT2, PRRT3, PSMA5, PSMB8, PTGDS, PTN, PTPN6, PTPRF, PTX3, PVALB, PYCARD, PYGL, PYGM, PZP, QDPR, RAC2, RAP1B, RELN, RELT, RGMA, RHOG, RNASE3, RNPEP, RP2, RPS28, RTN4RL2, S100A11, S100A12, S100A4, S100A9, SAMHD1, SCG2, SCG5, SCN3B, SDF4, SELL, SEMA3G, SEMA4A, SEMA5A, SEMA7A, SERPINB9, SERPINE2, SERPINI1, SEZ6L, SEZ6L2, SFPQ, SIGLEC1, SIGLEC9, SIRPA, SIRPB1, SLC39A12, SLC6A2, SLITRK4, SNCA, SNCB, SOD2, SOD3, SORCS1, SORCS2, SORCS3, SORL1, SPARC, SPARCL1, SPINK6, SPINT1, SPINT2, SPOCK2, SPON1, SRGN, SRI, SSH2, ST8SIA3, ST8SIA5, SUB1, SUGT1, SYT1, TAC1, TAGLN2, TAGLN3, TALDO1, TBCA, TENM1, TGM2, THBS2, THY1, TIMP2, TKT, TLN1, TMEM126A, TMEM132A, TMEM198, TNFRSF1B, TNFSF13B, TPM2, TPM3, TPM4, TPP1, TSHZ2, TWF2, UBA1, UBE2V2, UCHL1, ULBP2, VAMP2, VASP, VAT1, VGF, VNN1, VSTM2A, VWC2, WAS, YWHAB, YWHAG, YWHAH, ZNF382, ZNF573, ZYX

Column: 12014_2025_9548_MOESM1_ESM.xlsx-Supply_Table11-13-Supply_Table13_A_total_of_98_12_up_86_down_were_classified_as_putatively_cell-type-specific_enriched_in_BMN_BM_98_DEPs
Genes (98): ACO2, ACTR3, ADGRG6, ANG, ANGPTL4, ARG1, ARHGDIB, ARPC2, B4GALNT1, B4GALNT4, BAX, BIN2, BLVRA, C1QL3, CAP1, CAPN2, CAPZB, CCK, CD33, CD9, CDV3, CHAD, CNPY3, CORO1B, CRELD2, CRLF3, CSTA, CYBB, CYP2E1, DDT, DPEP2, DPP10, EHD1, ENO2, FAM20B, FASN, FSTL4, FZD7, GLUD1, GPR158, GPX1, HAPLN3, HBB, HLA-DRA, HLA-DRB1, HMBS, HNRNPH2, ISG15, KIF24, KITLG, LMNA, LRRFIP1, LYN, MAN2B1, MFAP2, MVP, MXRA5, MYRF, NCF2, NDRG4, NEBL, NPY, NUDT3, OLFM4, PDGFRA, PGM1, PGM2, PHPT1, PIP4K2A, PLBD1, PNP, PPP3CB, PRDX6, PRPS1, PTN, PYCARD, PYGL, RAP1B, RELT, RHOG, RNASE3, RNASE4, S100A11, S100A4, SFPQ, SIGLEC1, SKP1, SPARC, STC1, SUB1, TAGLN2, TGM2, TMEM126A, TPM3, TUBA4A, UBA1, UBE2V2, USP5

Column: 12014_2025_9548_MOESM1_ESM.xlsx-Supply_Table14-Supply_Table14_Expression_patterns_analysis_of_the_overlapping_213_DEPs_across_clinical_groups
Genes (198): ACO2, ACTB, ACTR2, ACTR3, ADGRE5, ADISSP, ADSS2, ALDH16A1, AMBP, ANG, APEX1, APRT, ARF3, ARF4, ARG1, ARHGDIB, ARPC2, ARPC3, ATIC, ATP6V1B2, BAX, BPI, C1QBP, C1QL3, CAP1, CAPN1, CAPN2, CAPZA2, CAPZB, CBX3, CCT4, CCT5, CCT6A, CD46, CD9, CDV3, CFL1, CLTA, CMPK1, CORO1B, CORO1C, CORO7, CPD, CS, CYBB, DARS1, DDT, DDX17, DEFA3, DEK, DNPEP, DPEP2, DPP10, DTD1, EEF1B2, EHD1, EIF2S1, ELANE, ETFB, FASN, FES, FSTL4, GASK1A, GBE1, GLRX, GLRX3, GLUD1, GNAI2, GPM6A, GPR158, GPX1, GYG1, H1-10, H1-3, H1-4, H1-5, H2AZ1, H3C15, HDHD2, HLA-DRB1, HNRNPF, HNRNPH1, HNRNPH2, HNRNPK, HNRNPL, HNRNPR, HNRNPUL2, ILF2, ISG15, KAT6B, KIF24, KITLG, LAMTOR2, LGI1, LMNA, LRRFIP1, LYN, MAGOH, MAN2B1, MAP2K1, MAPK14, MGAT3, MSN, MT1HL1, MTHFD1, MTPN, MYL6, MYRF, NANS, NAPRT, NCSTN, NHERF1, NHLRC3, NME2, OGFR, OTUB1, PA2G4, PABPN1, PAICS, PCBP1, PDGFRA, PDXK, PFAS, PFKM, PHPT1, PLBD1, PLPBP, PNP, PPA1, PPP1CA, PRL, PRTN3, PSMB10, PSMB3, PSMC1, PSMD13, PSME1, PSME2, PTN, PYCARD, PYGL, RAB10, RAP1B, RBMX, RELT, RHOG, RNASE3, RPIA, RPL10A, RPL12, RPL18, RPL4, RPL7A, RPLP0, RPS12, RPS15A, RPS21, RPS3, RPS8, RPS9, S100A11, S100A4, S100A6, S100A8, SARS1, SEMA3F, SEPTIN11, SEPTIN2, SERPINB1, SFPQ, SIGLEC1, SMPDL3B, SNRPD2, SPARC, SUB1, SULT1A1, SYNCRIP, TAF15, TAGLN2, TCP1, TES, TGM2, TKFC, TMEM126A, TMEM132E, TMPO, TPM3, TSN, UBA1, UBE2K, UBE2V2, VPS35, VWA1, WDR11, WIPF1, XRCC6, YBX1, ZNF718
